Source: Rummagene, which extracts columns of genes from supplementary tables. Genes are given as human symbols even where the study used another organism, and not in the table's order.

Genes (30): ANKRD66 CPB1 RRAD SLAMF8 GLIS3 FAM181B EREG CEP128 SLC43A1 PHEX MLC1 CHRNA9 SHC3 NYAP2 JAKMIP3 DSC2 ZNF311 TAGAP SCN1A LSAMP KCNN3 GIMAP2 C1QL2 KIRREL2 HEPH CTLA4 TNFSF8 CPB2 CRLF2 DIPK1C
Column: Table_4.XLSX-Sheet1-Unnamed_4
Caption: DEL genes, we analyzed the expression regulation relationship between DEL genes and their DEPTGs (**Supplementary Table S4**)  The expression regulation relationship between DEL genes and their DEPTGs  Click here for additional data file

Paper: PMC6409335
